Paper: PMC13577513
Source: Rummagene, which extracts columns of genes from supplementary tables. Genes are given as human symbols even where the study used another organism, and not in the table's order.

Column: pone.0347443.s001.docx-0-Gene
Genes (16): C1QB C1QC C2 CD38 IFIH1 IFIT1 IRF7 ISG15 KLRB1 MX1 MZB1 OAS1 RIGI RSAD2 SIGLEC1 TXNDC5
